Paper: PMC8657991
Gene lists read by software from the paper's tables and supplementary files (Rummagene). Names were converted to human gene symbols, whatever the organism studied; row order is not kept.

Column: ijms-22-12643.nxml--Genes
Caption: USA. The relative expression of genes was quantified using the 2−ΔΔCT method [53]. Primers (**Table 1**)  Primers used for qRT-PCRGAPDHPPARAPPARDPGC1ACPT1B
Genes (5): GAPDH, PPARD, PPARGC1A, PPARA, CPT1B
